Paper: PMC6452748
Gene lists read by software from the paper's tables and supplementary files (Rummagene). Names were converted to human gene symbols, whatever the organism studied; row order is not kept.

Column: pnas.201820799.nxml--Protein_symbol
Caption: of which we consider the highest level, including nine proteins, as suitable NOX4-synergistic targets (**Table 1**)  Network proteins ranked according to their connectedness to NOX4 through its metabolitesNOS1NOS2NOS3HMOX1HMOX2DUOX1DUOX2PPOXAOX1
Genes (9): DUOX1 PPOX NOS2 AOX1 NOS1 NOS3 HMOX1 DUOX2 HMOX2
